Paper: PMC9399986
Gene lists read by software from the paper's tables and supplementary files (Rummagene). Names were converted to human gene symbols, whatever the organism studied; row order is not kept.

Column: 406_2022_Article_1472.nxml--Gene
Caption: DRD2, LSD1 were significantly higher in cases versus controls. Indeed, as detailed in Table **4**  Methylation values of all investigated regionsMeanADCYAP1BDNFCRHR1DRD2IGF2LSD1NR3C1SLC6A4OXTR1
Genes (8): ADCYAP1 BDNF CRHR1 DRD2 IGF2 KDM1A NR3C1 SLC6A4
